Paper: PMC12622134
Gene lists read by software from the paper's tables and supplementary files (Rummagene). Names were converted to human gene symbols, whatever the organism studied; row order is not kept.

Column: media-3.xlsx-Table_3-refGene; media-3.xlsx-Table_3-GENCODE
Genes (277): FMN2, LRP4, QPRT, UNC13A, UNC80, CABP1, METTL2A, ZNF841, PRRT2, ZNF461, ASIC1, IFNAR2, SYNJ2, ZNF814, ALMS1, KDM3B, KAT7, ZNF875, ULK1, ZNF132, USP33, STK36, RICTOR, ZNF415, PLCH2, PIK3C2A, TOR1B, SLC8A3, TUBB2A, NAGLU, ZNF845, PODXL, FLRT2, LAMA5, PDCD7, MPST, POLRMT, RMND5B, ZEB2, ZNF891, ZNF397, TPCN2, RPLP2, IFI30, HSD11B1L, PECAM1, NFIC, GRIN2C, CHTF18, MAGEL2, A2M, MSL1, GRAMD4, ZNF669, NCSTN, FLNB, RPP30, TALDO1, UPF3A, ATXN2L, CPSF6, VPS45, TOP6BL, PSD2, NARF, RIOX1, CNNM1, CHKA, MZT2B, ZNF714, TTC38, CADPS, ZNF480, MRPL13, SRP9, TPRKB, TUBGCP2, OGG1, ARHGAP26, MICAL3, PPIL3, SFSWAP, PPIP5K1, FAM133B, MT1H, SLF2, CYFIP2, TET2, SLAIN1, SDC3, IRF2BP2, C1QL1, CCNI, EHBP1L1, TRIM37, SLC9A3, SON, TMEM63B, GABPB2, TUBA1B, WDR25, TTLL3, GOSR2, MFN1, CABCOCO1, ZNF362, ZNF343, MYO19, ZSWIM1, NPIPB15, KCNMA1, METTL6, HOXD8, CKAP2, ZNF551, KCNA1, FEM1B, RERE, RCOR3, ADAM21, TUBA1C, RRP7A, ACOT2, ZNF638, CEP250, DNMT1, PI4K2A, SLC30A6, PHLDA1, ZNF726, CSNK2A1, LGMN, DIDO1, DACT3, PTPRS, ZNF493, GDPGP1, NBPF26, RBM34, MEAK7, MYBBP1A, PREX1, CSTB, GRIK2, ARL6IP4, ACYP2, PCNX3, NOVA1, HIF3A, GRIA2, NEFH, AKT3, URI1, ZNF267, PNMT, CPAMD8, CACNA1G, LRRC37A3, CTDNEP1, ARHGEF12, SUMF2, SEMA5B, EIF4G3, NEIL1, DRC2, SORBS1, TRAP1, AASDH, UPF2, ZNF787, COL10A1, PKN1, ZNF140, ABCG4, ZNF57, PDZD7, SPNS2, BLCAP, CACNA1D, CACNG8, LRBA, SELENON, MAT2A, ZNF66, ENTPD6, MARK4, ZNF587, WHAMM, RAPGEF3, RPS15A, DGKZ, GLIS2, GON4L, ADAM20, RPS6KL1, ZNF626, NUMBL, ZNF394, SPDYE3, SRSF2, ZNF141, GSTM5, ZNF587B, DNAJB4, EEF1AKMT2, KDM2B, ZFHX2, PVRIG, ELN, ATXN3, MLH3, IGFBP7, ZNF235, GOLGA8A, ZNF776, CDT1, PUM1, TVP23C, DDX46, ANKDD1A, COG3, BCAS3, MT1G, TRAPPC8, ZIC4, GIPC1, ZIC1, CHFR, MGA, ZNF324, PI4KA, RIMKLB, EIF4E, DMXL2, ZNF358, MAPK11, TUBG2, CDH2, EEF2K, ZSCAN30, ZNF45, SPEG, CCDC144A, CTSZ, TSLIG1, CYBA, ZNF91, TCP1, SLC38A6, TSEN2, PCLO, TUBB2B, ANKRD18A, ZNF717, RPL14, FBLN1, RHOA, GRM4, ADD3, ZNF43, SH3BP2, ZNF233, ATP10A, KIAA1671, RSBN1L, COPA, ZNF446, KCNRG, ZNHIT3, TMEM230, ZNF304, SMG1, ATG7, GATD1, PARP4, CDK13, PRRT3

Column: media-3.xlsx-Table_4-ANNOVAR_gene
Genes (913): HBP1, ST3GAL2, A1BG, PHKG2, N4BP2L1, BEST1, BFAR, SURF4, SIRAL2, TUBB6, MRPS25, GRIN2C, PHC3, ACOT8, EFR3B, ORAI2, HDAC5, SHISA8, UBALD1, PPP2R3A, TMEM220, UBE2L3, CSNK1G2, MOV10, TPRN, CLNS1A, NASP, ADAM17, TFIP11, SNRPD2, EIF2S2, SLC25A18, SH3GL1, RMDN3, LONP2, FBXW8, SPRYD4, DCAF8, PLAC9, LUC7L, MTIF3, CASP9, SLIRP, HK1, ZNHIT3, STPG1, BORCS5, ABL2, ICMT, TMEM14B, FKBP11, GCFC2, PGM3, DIS3L, ZBTB25, PKD1, KLC1, GSK3B, PHLDB1, YRDC, PLPP5, AKAP5, VPS35L, RABEP1, EFCAB10, AMH, LRCH3, MORN3, CHKA, C11orf42, SLC35E4, UCKL1, ZNF140, PRPF38A, PNPO, ZNF540, SYT2, MINDY1, CELA2B, FBXO10, RYR3, RTN4, TGOLN2, KCTD13, GLS2, ARL16, GSK3A, CC2D2A, GABPB2, PDZK1, MDM2, NHERF1, ARF3, TCP1, MBP, SYT7, RPAIN, STX3, MYCBP2, HOGA1, FMNL2, TSEN2, PSPC1, RBM4, ZNF7, PPP1R12B, TTLL3, ORC2, GATD1, CAPN7, ENTPD5, SREBF2, CALHM2, TTC19, ASPNAT, KNOP1, PPP2R5B, RNF215, SLC66A1, WDR83, ESRRA, GFOD2, TMEM223, C16orf46, SMTNL1, LRP11, GINM1, PDF, DHFR2, NCOR1, NRIP2, RBCK1, TSPAN31, DNAH10, RAD52, DRC3, SRSF2, AQP11, SNPH, RMDN1, HSD11B1L, CTNNAL1, MIEF2, EIF2S1, PIGH, DDX24, PMM1, TRAP1, GPRC5B, RPS8, HSD3B7, TERF2IP, CDT1, UBR2, TMEM175, ARMC8, AGBL5, KDM2B, MTCH1, CCNDBP1, ERAP1, CALML4, CTSZ, CCNYL1, ACO2, CCDC125, ZNF839, ZNF587, PCSK7, LRRC57, CDAN1, CLPP, CPAP, STMP1, RBBP4, NUP54, CHGA, PCGF2, YARS2, C14orf119, SLC35A1, TOMM70, TSLIG3C, GIGYF2, MLH1, IFFO1, HNRNPA2B1, RASL12, OAZ1, NCOA4, NFIC, RMND5B, SCRG1, FBXO22, SLC31A1, CHD1L, STX10, ARSA, SIRAL1, CHPT1, BICDL1, RPL30, CFD, TAF6, DNAJC17, NAPEPLD, FCHSD2, MARCHF7, COX6C, RPS3, DNM1L, MTG1, POLR2G, TAF1D, NUBP2, SMYD4, NRDC, RNF220, FMNL3, RUFY2, CEP68, IL17RB, ZNF587B, PFKP, SPIDR, SULT1A2, RNF149, NUDC, WDR6, FKBP1B, NECAB3, KIF2A, ZNF333, ATAD5, OGFOD1, COQ6, GFAP, AMDHD2, ADORA2B, ZDHHC24, XPA, CBFA2T2, ORC6, CDK20, NDUFV3, STK38, CNN3, ZNF394, SHC3, ZNF483, AKIP1, TMEM106A, SKP1, SCAF1, ARL6IP4, RUFY3, SGPP2, B3GAT1, LETMD1, MZT2B, C17orf75, MRPS22, ZNF227, PPP1R1A, LRRC7, TXNL4A, RMC1, URB1, MPND, RILPL1, CD74, ISCA2, EHBP1L1, UQCC5, HIPK4, DOK7, C3orf49, SLC12A6, ZNF814, ZC3H14, SPMIP1, EFHC1, CLIP4, RNF115, SELENOO, RELA, SLC3A1, NUP188, REV1, IFNGR2, NICN1, TARDBP, CUEDC2, TOP3A, DDX17, SON, TBCD, PACSIN1, SEC31B, MEF2A, FBXL2, FARP2, EIF4ENIF1, PGAM5, NR2F6, NIT2, TCTA, METTL3, MICALL1, DHPS, AARS2, MACROD1, TPGS2, CLCN2, TMEM184C, ATM, TRMT13, POLR1E, TOP2B, PPP6R2, AK3, GPSM1, STK25, GIT2, MPV17, AKAP19, ABRAXAS1, UNKL, ZSCAN30, RPE, DMAC2L, EIF2AK2, CAMSAP3, ALKBH4, FKBP3, PNMA2, MARK4, RPL7L1, LYRM2, DNAJC30, NEK9, TPCN1, SLC22A31, ZNF747, DELE1, PRKCSH, CLASRP, ZSCAN18, TIPE1, ECT2L, GLS, TYW5, ZNF550, ZNF829, HEPACAM, AIMP2, COX15, C15orf62, CHURC1, DMTF1, DNAL1, ANKDD1A, GUF1, SNAPC3, IL11RA, CIB2, GNAL, GGCX, ACAT2, STX1B, METTL25B, ZNF233, RAB37, MED28, NFE2L3, NOPCHAP1, P2RX6, NMRAL1, ZNF324, ROCK2, MAT2A, CSDC2, SLC31A2, SLC67A2, MILR1, CDH15, AP4S1, ZHX3, SMU1, CBL, ZNF154, PILRA, CCNH, SPTBN5, LAMTOR4, TRUB2, RBBP9, ORMDL1, PTK6, TMEM120B, GOT1, COMT, TMEM238, FASTKD1, RFC2, ATF7-NPFF, MMS19, PAPLN, PAN3, FUS, KMT2E, UTP20, HDGFL3, KRAS, KCNAB1, RFC5, WSB2, NDUFC2, PSMC3IP, CISD2, SUV39H2, OGG1, GRHPR, KAT8, MANEAL, DENND4C, POLM, NFAT5, FAM161B, SYTL1, DSTN, AP2A1, TOMM20L, CIITA, GRAMD1B, MPI, CPNE1, RIGI, ACSS2, VMAC, CEP57, ATG14, PPT1, PHKG1, TOP6BL, SIK2, CACNB2, ARFGAP2, PXK, ZBTB37, TTC9C, TM6SF1, SLC38A10, ACTL6A, SFXN4, PPIL2, PTCD3, FRA10AC1, CHURC1-FNTB, HNRNPA3, TSPAN4, CHADL, RBM4B, ARSG, ASPHD1, QPCTL, EYS, ITGB3BP, RNF207, SLC22A23, STARD4, CLCC1, TEFM, RPS6KL1, SUGT1, KLHL27, PTDSS2, B4GALT2, SLC68A1, LRRC47, GPSM2, GLIS2, EDC3, DNAJC24, TUBG2, GNB4, RMND5A, GRIN3B, ZNF500, SELENOP, CIAO3, ATL1, KATNA1, SLC24A1, POLRMT, ZNF132, ITPA, COG1, STRC, DUOX1, ADAM19, ASPA, KAT7, PYGB, RPUSD3, CROCC, GINS1, PSMB3, FPGS, BBOF1, UBXN6, NDOR1, CPSF7, BAIAP2, AGMAT, ERCC1, TOX4, COG3, NDUFB7, FTH1, DNAJA1, ERO1A, MPHOSPH8, ZNF461, AP1S1, NUDCD2, KCTD3, PEX3, FANCA, ACO1, IRGQ, RPL27A, APBA3, TMEM43, ABI2, CCNE2, SETDB1, KANSL1L, ITIH2, SVOP, VPS4A, ATP5PO, COL18A1, SLC9A3, PANK2, POLH, TEP1, FGFR1, ZNF397, NCBP1, MEGF8, NOC2L, POLR3F, WASHC3, ACSBG1, PPIP5K1, SRPK1, MT1G, TEX10, TUBB2A, SLC25A3, SPACA9, RPL23A, TADA2B, SREBF1, OSGEPL1, CRTC1, ITGB1BP1, TXNDC9, CARD14, MASP2, C22orf23, CCAR2, CSTPP1, MMACHC, CC2D1B, ANKRD9, EPG5, ZNF551, SOX13, STAT3, HSBP1L1, MALSU1, RAD1, STK32A, TRMT10B, TCTN1, ZNF780B, SQSTM1, ACOT13, CARM1, ANKRD28, PPFIA4, NRXN2, MED12L, MEIOB, DCLRE1C, GCA, LRP2BP, JAM3, CTSA, NCR3LG1, GPLD1, RPL28, CEBPZ, KREMEN2, SPG11, RNF14, FXR1, KIF1C, BSDC1, BECN1, SNX22, NEIL1, MYO6, PPOX, TATDN1, CEP295, PPWD1, PNMT, MAPK8IP1, SLC11A2, PAFAH1B1, BBS1, FAM168A, KCP, CERT1, TMEM165, C19orf25, AKR7L, DRC2, BTBD2, AMZ1, MRPL19, FUT2, RTN3, GIPC1, SLC26A2, GTF2F1, C6orf62, PLXNC1, SCYL3, ZNF446, PLPP1, GNPTAB, NAA38, CAMK2A, MFN1, PSMB2, RPS25, PPP4C, DNAJC2, SYNRG, CIAO1, DFFA, RNF10, TMEM25, IDH2, HAPLN4, CRYM, NODAL, SUMO1, MAPK8, CNNM3, FAM149B1, TOM1L1, COX20, NUP85, SYCE2, DNM1, TRAPPC5, TMEM179, CDKL1, PHYHD1, TBC1D17, MGAT4A, PDIA3, WDSUB1, SAMHD1, CAMKK2, TP53BP1, ABHD12, KLHL11, GRSF1, CCT8, CYP17A1, TOR1B, LRRC39, ARG2, SNAP23, COPB2, POLR3C, DNAH17, NABP2, STK17A, ZNF382, CENPN, TFPT, PCYT2, RAD54L, GATC, GNPTG, SERPINF1, SRSF10, PGS1, LZTS2, ANKRD52, SVIP, MKRN2OS, ATXN2L, CDK10, PLBD2, TRAPPC4, KRR1, DDX19A, RASL10A, SNF8, PSMG2, MFSD12, ZNF791, VN1R1, NUBP1, MED24, ATP6V1F, MEAF6, RNFT2, DSE, APAF1, PDCD2, SYCP3, NT5C3B, TLE2, REEP6, GM2A, HSP90AB1, NMT2, NHP2, SSBP3, NSRP1, CARHSP1, NOP16, SPTB, LIPT1, DENND4A, GTPBP3, LAMA5, KIAA0930, RPP38, IRAK4, LRPAP1, PRRT3, ANKRD6, NAA20, INTS11, CCDC97, FEM1B, CSNK1D, SGTB, KCNC3, SNX21, GNE, DIABLO, PLCH2, ABTB2, NMT1, SARM1, FADS1, MTMR10, UBE2O, BRAF, CRELD1, TRAF4, ZBTB3, TMEM120A, TALDO1, GIT1, TTC1, FASTK, EZH1, FUBP1, FLCN, PDE12, ZNF696, GNL3, NDE1, METTL14, CFAP36, TEKTIP1, TRIM46, TSTD2, DEAF1, PDE6C, SETD9, APLP1, SUMF2, PPFIA3, MCRIP1, ECI1, PIK3IP1, PSIP1, ASPSCR1, SEC14L5, CDC42EP1, RAF1, ARL10, ERGIC2, RALGAPA1, IL17RA, TRMT61B, ARHGAP1, GSG1L, ZGLP1, P2RX4, ATF7IP, TIGD5, SERINC3, PRPF4, DZIP1, MAK, LETM2, APC2, PSMC1, MAP6D1, CLN5, CHD3, NUDT13, SHARPIN, GPATCH4, TSR1, NPRL3, TAX1BP1, MRNIP, RAB5A, MTHFD1, ADAMTS4, METTL5, USP14, HERC3, TBP, ANXA9, SMDT1, VKORC1, C15orf40, ELAVL3, PREPL, METTL23, B3GAT3, BBIP1, ZNF335, SH3GLB2, RAB1A, MRTO4, CPM, BPHL, ZNF576, RHBDD3, ZNF789, MCF2L2, EIF2B1, RICTOR, DCDC2B, PCNX4, SMARCD2, SFXN5, FBXL3, GNPNAT1, POLB, POLR2H, CENPV, RIF1, TMUB2, WDR20, RPP30, RTKN, TAF15, STARD5, GSTO2, PAFAH1B3, DENND1A, NT5DC1, PGAP2, ZNF276, PIEZO1, DBNL, EFNA1, CRLF1, PLXND1, CHID1, CHTF18, NSA2, RNF138, PCYT1A, HPS3, CLTA, TRNP1, FBXW4, SSR3, CCDC24, VAMP1, CMTM6, ANKHD1-EIF4EBP3, DNAJC7, SV2A, SEC61A1, ZSWIM1, PDZD7, TASOR, PROCA1, JPT1, CCNI, ZNF552, RARS2, HECTD1

Column: media-3.xlsx-Table_4-overlapping_gene
Genes (1048): IL4I1, ZFP30, DNAJC9, TMEM151B, PEX12, CCDC17, FEN1, SPDYA, CKM, FTH1, CDK4, BIN3, CERCAM, OSBPL9, FAM131A, YDJC, RUVBL1, ACTR1A, THOC7, SDS, TNK1, PSMG4, SH3GL1, BMAL2, TBC1D20, DNASE1, PYCR3, LAT2, NRIP3, SAMD11, SPATA25, LETM2, MAJIN, CCL27, KLHL41, LZTS2, PDF, SIAH1, DRD4, LRRFIP2, CENPS-CORT, UBE2L6, TRIM23, RNF34, SH3GLB2, FBXL3, MUC1, SMU1, LYSMD4, GNPTG, PNMA1, DDX55, CPHXL2, RHOF, BLTP2, DNAJC17, NAT10, FGFR1, CFLAR, PP2D1, ABITRAM, NCOR1, POR, GNPDA1, CLUH, SH3BP5, SSNA1, ZNF549, SYNC, C11orf65, ZNF154, POM121C, PSIP1, FBXO10, HCN2, GCHFR, TMEM223, IFT46, PLEKHH1, HRC, TMEM53, PRRT3, NAP1L5, GRHL3, GNE, HMGCR, GPHRA, IDH3A, NECAB3, GAS2L1, HIBCH, GPR137C, PUSL1, UBE2Z, UBOX5, RAMAC, COPB2, DNAAF8, APC2, ELAVL3, ALDH1L2, RIGI, BRCA2, FAR2, MTMR2, PIP4K2B, TMOD1, EIF4EBP2, PARD6G, UBP1, C6orf62, ZNF891, CD8A, CSF3, NINL, ARMC10, JMJD7-PLA2G4B, SSR3, ARVCF, NAGPA, KCNIP2, ZNF584, MORN4, ITGA11, LRP4, DPYSL3, AKAP5, CLDN10, ALDH6A1, RALY, KCTD20, ACOT8, PCIF1, POMC, FAM169A, FHOD3, C14orf180, SLC9A2, LOC122394732, MAP3K6, THUMPD3, LGALS2, MRPL16, ITSN1, NAXE, HDGF, KLHL35, SMIM14, TEKTIP1, SLC37A4, SURF2, CP, FAM219B, ST6GALNAC2, RNF208, TUT4, ITGAL, HSBP1L1, BNIP3L, TCTA, FLRT1, KCNAB3, SEC24D, SPDYE18, STYX, NEXN, KRTAP5-1, HECTD1, PLVAP, NAT9, NACC1, FKBP10, SWI5, NR2C2, XAB2, VPS35L, MAP1A, ICMT, SPAG4, NMT2, TUBB2A, CRELD1, ATG16L2, DOK7, TCP1, RNH1, EML6, TUBA3E, OST4, LYRM2, GNB4, TMEM179B, KNOP1, MFSD12, B3GNT4, FAN1, TMEM44, PEX16, TALDO1, NEURL2, GAL3ST4, CLPP, MRNIP, L3MBTL2, VCF1, ARF4, TRIM54, S1PR3, AP4M1, TOP3A, NFKBIE, ZNF551, PCMT1, DLST, CHPT1, NABP2, COMP, CINP, STAT1, SLC22A12, SUV39H2, MFAP2, SBF1, OCEL1, DNAJC16, FMO5, FAM13A, FAHD1, CERS2, B4GALT3, PHKG1, TMEM259, GAPDH, TRAPPC13, TFAP2E, CNMD, CCDC152, ADGRE2, MRS2, HEATR9, CYC1, MYLK3, PRR15L, GLE1, ALKBH7, MIEF2, ADCY1, PKN1, TTC19, ZNF582, CBFA2T2, TAGLN, ZNF526, ALKBH4, SLC44A3, SPMIP1, MRAP, BPHL, TSC2, SIGLEC15, TJP3, ODF2, SAV1, ZSWIM7, WBP1L, ADPRM, WIPI1, GATD1, TMEM88, SNRNP200, NFE2L2, PRPF40A, CORO7-PAM16, NPB, PCDH12, SLC25A30, AKR7L, CMTM7, ZNF135, YRDC, PPP2R1B, ETNK2, LRRC41, TAC4, SRSF2, HNRNPA2B1, CEBPZOS, KDM6B, MYRIP, GNA12, CLNS1A, THOC1, CHAF1A, RBM5, ENTPD7, RPE, RELT, ANKRD6, TSPYL1, SLC4A2, SLC38A12, CDC37L1, CFAP70, TMEM216, RPS6, SERHL2, ANXA9, CHID1, GTF3A, TENT5B, FBXO46, POLN, DENND2B, C2orf69, MPHOSPH8, CLOCK, SNAPC3, PITRM1, CAP1, PINK1, NRG4, DMAC2L, ARHGAP22, GCGR, MYOG, GGA3, BEST4, INVS, CIC, ETFRF1, NIT2, SPRN, TARDBP, DNAJC19, NSUN6, KCNJ11, TECR, ZNF235, CCDC92, RNF139, DNLZ, COQ6, PDCD11, STX1B, PMM2, EXOSC3, SLC19A1, SMYD4, MCAM, PIAS3, ANAPC11, SPHK1, NICN1, ZNF586, PLCG1, DRC2, NDUFA6, CLTA, GPAA1, SHF, NIF3L1, SLC3A1, DNAH17, REX1BD, SLC7A11, TRIM13, MYO19, KIAA2012, DPCD, PLCD3, B3GNT5, MAN2C1, KIN, TLDC2, DKK4, HVCN1, ALG6, RNF207, RABL2B, SPRYD4, FKBP15, GNG13, WDR54, GPX2, STARD9, TTLL3, GRSF1, SLC22A31, CEP83, HIGD1C, TCF7L1, ZNF710, RBBP9, TSSK3, XPC, ZBTB3, MYDGF, RSKR, CNNM1, ZNF646, RARB, ZNF587, CSTF3, FBXL15, DHPS, RBM4, ASPHD1, CTU2, ENTPD3, TSPAN4, IQCK, TCF7, TWF1, POP5, PRKRA, DDX19A, LRRC40, ZNF428, ZNF382, DRAM1, DDHD2, BRI3BP, SLC16A3, C22orf23, UNC50, ORAI1, ZNF814, DALRD3, CCNG1, ARL10, TANC1, WNK1, TOR3A, TRAPPC14, TTC9C, PSMA3, RHOC, TVP23A, ATPAF2, MT1F, CEMP1, SETD1A, AMT, GAREM1, TMEM50B, P2RX4, CAMK1, PPP4R3B, NUTM2A, RNF227, EPB42, EIF5B, SLC8B1, ORAI2, RRBP1, WNT8B, PLA2G10, DONSON, MYH14, CDK7, PPIB, PINLYP, IKBIP, PLA2G4B, SERPINF1, PRPF39, EXOC3, GLB1L2, LONP1, HSD3B7, SLC6A4, DRC9, REPS1, ADRM1, MRPS22, SREBF2, MANEAL, RAB35, CNP, PGS1, ATMIN, DNASE1L2, LRRC10B, PLEKHH3, ZNF789, SRD5A3, PPDPF, HNRNPH3, MRPL37, THPO, KLHL10, LZTR1, RBM8A, EFCAB13, DNM1L, YEATS2, ELOA, NQO2, TIMM9, VPS13B, MFN1, DENND4A, SLC25A25, ICAM5, DIPK1B, NFKBID, BBS2, TIMM23, PYCARD, ANGPTL4, LMTK1, CAMKK2, STAT5A, ARL1, TSEN2, FBXL5, ACO1, SLC13A4, GLIPR1, NOP53, MAT2A, CKMT1B, FANCA, NQO1, TM6SF1, SNAP23, SNX21, WDR83, COA1, CEP295, ELL3, SYCP3, NUMB, GPATCH11, INSM2, OSMR, PEX39, OIP5, GLT8D1, ATXN7L3, TRMT112, TP53I13, GTPBP2, UBE2D4, LHFPL5, WSB2, SMIM24, XRCC3, SMIM1, GOLGA2, POLR1G, AVL9, DHRS7, NDUFA3, GPAT2, PC, LYRM4, CNOT11, DNAJA1, COG8, GPHA2, ZDHHC20, SPDYE1, TSC1, MIER3, IMMT, MTREX, NUP50, PLEK2, RFC5, NOP16, MED16, RAI1, WDR73, GCFC2, PRSS8, MPND, APRT, DGCR2, ATP2C2, NR1I2, CAPZB, IGFALS, POLR1E, SNW1, ARPC4-TTLL3, ZDHHC24, FAM184B, ACTR8, ANKRD1, E4F1, BOLA1, MYH11, C1QBP, ANKS4B, PVRIG, USP16, ADAMTSL5, NCAN, DUSP14, RANBP6, SBF2, ST3GAL2, TOMM70, MRPL24, MPRIP, TLCD1, CRB2, CDH15, SUPT6H, DRG1, GRPEL1, MRTO4, GALNS, SLC9B1, SPG21, SLC7A4, CD160, MKRN2, ANXA11, GNPDA2, CENPX, FAM222B, DUSP16, COG5, LIMD1, BTBD2, DCLRE1C, PRMT9, ZDHHC16, NAV1, NUP88, SRPRA, MRPS18C, NUP188, PYGB, ITPK1, VPS37D, NFE2L3, TRAM2, PSMC5, CLK3, SLC27A5, CSNK1G2, UNKL, BBS1, EMX1, ZCWPW1, MCPH1, OTUB2, COASY, ABHD12, TBX6, DHX33, MTF1, FHIP1B, PRPH2, PDE6C, ZNF205, AQP11, IRF3, ASAP2, HNRNPU, AFG3L2, CEP68, DCST1, KATNIP, C16orf96, GAS2, MTHFD1, ERICH6B, YIPF2, MOK, LOC122455342, RNF183, PMM1, PDCD4, TAF6L, TMEM243, ATG13, GPSM2, ANKLE2, SGF29, CSDC2, MASP2, NOP14, SLC35A1, SLC22A4, SEPTIN11, RHBDL3, CCNC, JSRP1, PKMYT1, PPOX, RAB15, EIF3J, LIMK2, YPEL1, TCIRG1, ENTPD5, KCNK7, PDCD2, ANKS1B, SLC36A3, SCN3B, CSTPP1, MSL2, ZSCAN30, TREH, PITPNM2, EMC1, MRPL47, MICALL1, RHOG, NIFK, FKBP11, ZNF276, RRP7A, DIMT1, MAMSTR, SLC51B, SSB, FCER2, CEBPD, EIF2AK1, THRSP, ROM1, SRSF9, DBNL, NEB, LRPAP1, CCDC200, CDC26, TECPR2, USH2A, TUBGCP6, ACAT2, TIGD6, NRDE2, HBQ1, CLCC1, TMEM69, MRPS16, ART3, TCOF1, ZNF296, GINM1, TTPAL, ZNF410, SLC66A3, GCDH, TXNL4A, ARMC7, RPUSD3, KCNAB1, COMMD5, PGAP3, GIPR, SVIL, CASP9, IAH1, RNF17, MCM8, METTL3, SLC4A11, MTMR3, PIAS1, TMEM127, PMPCB, SH2D7, FARP2, SRRD, ATAD5, PREPL, STAG3, ZSCAN22, TAPBPL, JAZF1, CADM3, P2RY14, CLN5, ACOT13, HRK, ZFTA, KCNRG, SLC6A9, XPA, GSS, FUZ, TRMT13, ZFYVE9, KATNA1, TMEM121B, SLC51A, SYT2, QTGAL, MPPE1, POLM, H1-8, RASA1, FBXO34, PHF3, YARS2, BTD, FZD5, ENG, NCBP1, ZBTB25, CRNKL1, VGF, AVEN, SNX25, CRLF3, FLT1, AP3B2, PDZD7, ZNF749, RUFY3, INTS8, NDUFB2, PPP1R12B, ZC2HC1C, SMC1B, IMMP1L, C19orf25, MRPL19, SDCBP2, FIRRM, PLD3, MATN2, VTI1B, TARBP2, CYB5D1, DOLK, SEPTIN4, TGFB1, RABGAP1, ATP6V1E1, MPG, MLX, NEIL1, TIPE3, PSPC1, NPC1, NIPAL4, PARP2, KCNJ13, EML5, NHP2, DEXI, ARL13B, POLR3H, PNRC2, UBA5, ASB16, POLR3F, RPP38, ALK, SIPA1, KCTD13, RINT1, PI16, SRA1, NAT16, RBM4B, ZNF451, WWP1, SLC24A1, RNF24, ANKRD39, SPTAN1, MMP19, KRTAP5-2, IGF2BP3, LOC730098, RARS2, ZNF546, DNAAF19, BEST1, TAF1D, CCDC66, TTC23L, TOX4, C11orf16, CENATAC, MDM2, GGCX, SLC27A4, ITPRIP, TESC, PDHB, DARS2, CORT, PANK4, KCP, PSPN, SLC52A1, SNAI3, TOP1MT, KCNH7, RASGRP4, ZNF880, CD302, UBE3A, TEFM, SNRNP35, CFAP119, ZNF345, DAO, CKMT1A, POM121, SUMF2, CISD3, RANBP3, DNAJA3, ZBTB5, SRR, TACR2, DCPS, STK25, ARFGAP2, RASGRF2, TMEM234, CDKL1, SF3B6, POLG2, PDE1B, IL16, OCIAD1, DRC4, ECD, KANSL1L, VPS4A, SGSH, SEMA6C, NME9, FARSB, PAM16, SERPINC1, PLBD1, ZC3H12A, MINDY1, IMPG1, RBM6, LTBP2, SPDEF, GLS2, CELA2B, ZNF790, NCAPD3, PIGL, COX11, LRRC57, TMEM14B, CNTD1, DUSP18, RAPH1, TIPIN, HDGFL3, ZNF236, RMND5B, TCHP, RAD50, SLC6A7, ZNF394, CNTNAP1, KDELR3, MAK, DPM3, SAP30, ITFG2, PRPF40B, LRRC43, KDF1, C16orf86, SQSTM1, PTGR1, CD300LF, EMC4, CCDC157, TBP, RAD51, PWWP2A, FREY1, TRPV3, MKRN2OS, PLEKHG3, METTL23, G6PC3, EDRF1, PEA15, SRPK2, TUBGCP4, CAMK4, ACTA2, EMID1, MAPK8IP2, TSPYL4, TLE6, CPM, AP4S1, PEAK3, CEP76, CNFN, SHISA8, SLC35B2, ERVH48-1, HAGHL, TOR1A, NAA11, ARRDC1, FAM187A, ZNF461, PRKCSH, DGKQ, NDUFAF8, ST7, HEPN1, ANKRD52, SPATA2L, TRAF3IP2, SLC46A1, LRRC39, TMEM190, SLC39A5, CAST, PBRM1, ANKAR, CSRNP2, GPR160, MITD1, TUFM, DNAJC5, RAB1A, FUCA2, SOX15, PLTP, CCDC137, TTYH1, PRDX1, NELFCD, UBE2S, ZNF397, DOP1A, RNF213, FRA10AC1, DENND10, CIROP

Column: media-3.xlsx-Table_5-gene_name
Genes (689): SPCS3, GSR, TFDP2, KIF1C, UGGT1, ARSA, GPLD1, EEF2K, SNX1, SPRYD7, RNF216, DMAC2L, EMX2, ZNF696, HDGFL3, KCNN3, NSUN4, HYCC2, RPL7L1, VPS41, PPM1K, DTWD1, CFAP418, LTO1, SMAD9, FHDC1, RAB11FIP4, ATF7IP, TYRO3, ZNF383, CAND1, AKR7L, THOC5, CLMP, POLH, NMT2, ZNF429, FOXK1, PREPL, PMM1, OPA3, F11R, PTPN14, ILDR2, RINL, MRPL30, GINS1, BCKDHB, C1RL, NSL1, RAB40B, RSPH3, RPL37, USP14, PSPH, ZNF791, ZNF329, EIF3M, ZYG11B, RSL1D1, DTWD2, ZFP30, ZNF141, MICOS10, ZNF841, SLC7A14, ZNF283, MTDH, PNPO, CACNG8, ANKRD16, SLC35E1, ADARB1, RIF1, PDP2, CAMK1D, GUCY1A1, AP5B1, SYN3, ZNF316, TADA2A, GGCX, GATD1, SGTB, LSM11, LPP, ZNF600, TEAD1, KCNIP3, DNM1L, EID2B, SPAG9, ANAPC16, TEP1, RRAGD, JRK, CHST12, ZNF785, ACOX1, RBM8A, MINDY1, IL17RA, CPT1A, USP15, PNMA8A, ENTPD4, ZNF414, SKP1, POLR1E, CC2D1B, ZNF562, RPL14, OPRD1, EXOG, RPL28, AP5S1, PATJ, GDPD1, ZNF611, LRPAP1, IFNAR1, SNAP29, FOXRED2, SAR1A, MRE11, PGPEP1, IRAK4, NXPE3, C19orf12, CHST6, BTD, TMEM119, TSPAN31, PIGM, CCDC97, CLMN, ZNF431, CCDC180, SYNRG, ALG9, TRIM56, DR1, NEGR1, MYO6, POLR1B, CHST5, AAK1, PIGO, SPECC1, ARIH1, KRIT1, SNAP23, PMS2, TRPM7, SYNJ2BP, FBXW8, PPIL6, AKT2, DENND6A, CFLAR, AKAP5, WDR73, SLC35A3, IFT22, ZNF626, SOD2, NFIC, FCF1, UBASH3B, ZNF555, SLC33A1, IGF2, HILPDA, ZNF514, RPL27A, METTL2A, SVOP, PIGX, GSTO2, ACER3, MXRA7, SLC16A7, ZNF655, GTPBP3, PECR, TRUB2, MECR, BDH1, PTGR2, PCNX4, SRD5A1, TTPA, SDHAF4, CEP104, POLR2D, EMP2, PEX13, CYTH1, ISCA2, NPFFR1, TMEM192, SNRPD3, FBXO34, STUM, DISP2, NDUFS1, ZNF527, SLC35F5, N4BP2L2, PPP1R3E, SSTR2, COX15, IGSF6, ZNF493, VMAC, CDC5L, CIB2, CEBPZOS, UVSSA, VHL, SDE2, DPY19L4, ZNF713, ZNHIT6, LRRC57, ZFP14, GRSF1, ENAH, WIPF2, NSUN3, DNPEP, ZNF418, LYRM2, GATC, GLS, RARS2, PCDHB9, ZBTB24, LNPK, ZNF91, RPAP2, ENTPD5, ATG10, MPRIP, ZNF160, SPTBN2, MILR1, ZC3H14, NAAA, KCNJ6, ZNF500, ARL17A, ZFP41, DBT, TANGO2, ELP2, FKBP5, ERO1A, TTC39B, ARHGAP26, GPATCH2L, PKNOX1, RAB2B, PLPP5, ZNF844, GABPB2, ZNF587B, ARL16, JMJD6, SLC30A9, SFXN1, AP2M1, TMEM170A, CALCOCO2, HS1BP3, FZD3, XPNPEP3, GUF1, TENT2, ORAI2, ATM, STX1B, TMEM120B, RIGI, GINM1, ZNF737, MTCL2, STON1, TMEM220, FASTKD2, SH3BP2, PANK2, TIMM50, ACBD4, ABHD18, ZNF121, RPL37A, LRRC7, FAM120AOS, CLPX, POLR1A, TMPO, NABP2, ZC3H8, AP1M1, RAB36, GNB5, BPHL, MRPL42, FADS1, BOK, NPTX1, ALDH7A1, BPNT1, RIC8B, DYNC1H1, FTO, ZNF382, DCLRE1C, AK3, STRIP2, KIF1B, NR2C1, THAP5, TMOD3, CYCS, ATPSCKMT, TPMT, GGA2, ZNF432, UBXN2A, SF3B3, NT5DC1, EXOSC6, CCDC125, SPRED3, SLC35E3, ATXN3, HSPA4L, KIDINS220, NOM1, DHTKD1, LLPH, GNB4, SRP19, CLN8, RNF115, SSR3, DFFA, SYT11, PSMB2, C17orf75, KIAA1143, MRI1, BRI3BP, C15orf40, PIGBOS1, SPPL2A, FBXO22, GOSR2, TOR1B, PPP1R12B, TRAPPC5, GOLGA3, ZNF793, ERGIC2, DGKI, MALT1, PCDH9, RPS29, SMYD4, IRGQ, IL17RD, RSBN1L, SLC25A32, EFCAB11, PURB, CD38, ZNF577, PHC3, ZNF568, RCAN3, PPFIA4, NPTXR, ATG14, ZNF641, ZNF397, PGGT1B, RPL23, NDUFC2, ICMT, SRFBP1, TGOLN2, LYNX1, PTPRT, ZNF621, METTL8, KNOP1, DSEL, TMEM25, AHR, CENPC, TRAF6, ZNF101, C11orf58, ZNF774, ZNF461, TATDN3, NDUFV3, METTL6, KIF3A, SCO1, NRIP3, DCAF8, ATP1A2, MROH8, SWAP70, SFT2D2, ZNF587, STK4, INPP5B, ZNF124, TMT1A, UBXN7, RUFY3, USP45, LRCH3, RBBP4, POLA2, COX18, TSPAN14, SLC30A4, DESI1, NOPCHAP1, DCAF16, EARS2, AP4S1, ZFP90, ST8SIA5, IDH2, TPT1, PPFIBP1, IFNAR2, TMEM130, GJC1, RMND5B, DSTN, TOP3A, CYP20A1, GLUL, SCIN, SCN1B, TIPE1, CYP4F3, SHPK, PEX26, C18orf32, ACOT11, MYO1C, NUP155, ALDH6A1, SAMD5, COG8, PPIA, DZIP1, TMED4, HSDL2, BORCS5, ADAT1, QRSL1, ACSBG1, HAUS2, GPN2, OPTN, CEP78, ZNF417, CLPB, SLC25A3, GLG1, ZNF234, MTR, ZNF419, HIF3A, ST3GAL2, XPOT, ZNF780B, PUS7L, ADAM19, ZNF496, ZNF347, FEM1A, RBM19, MESD, INIP, YARS2, SLC11A2, ZNF566, SBSPON, P2RX7, PGAM5, NARF, MRPS23, ASPA, RPAP3, ZNF544, PFAS, MTPAP, SNRPD1, ICE2, PROSER3, CBX5, FBXL20, TMEM268, HAGH, OPRM1, CWF19L1, SLC25A16, ZNF426, SNAPC3, HOOK3, MRPS17, NDUFA9, DHFR2, PHAX, NIBAN1, KLHL11, PBLD, ZNF554, ZNF346, SLC17A5, PLXDC2, NBPF12, FRA10AC1, TSLIG1, H6PD, CTSS, AGO3, L2HGDH, ACOT13, SNAPC1, ZNF320, SGPP2, SSR1, GTF2F1, MDM2, PDLIM2, CEP97, SCAI, DNAL1, ZNF70, VPS53, RRP1, RBSN, APOBEC3C, SEC16A, OGFOD3, PLBD2, MMACHC, EXT2, RPS6KA5, FAABTP, IVD, MED28, BEST1, SNX22, GDAP2, GPSM2, LRIG2, ZSWIM1, GNPNAT1, DDX52, PDE12, SLC35E2B, RPS19, NRDE2, HEATR3, POLR3D, GFOD2, XTBD1, SMU1, SSH1, ARL10, TMEM8B, SRP9, NDUFAF5, ZNF250, TSEN2, ABHD11, PRXL2A, TCEANC2, RMND1, RFC2, RPP14, PAPLN, ZNF708, GNE, ZNF557, TXNDC15, PVR, GK5, PAICS, METTL2B, AASS, WDR97, APAF1, MREG, SUGT1, SSBP2, MCUR1, MAP6, IRAK1BP1, KRABD2, MEAF6, SOAT1, CASP10, MDM4, SLC68A1, FBXL18, RPS20, MAVS, KIAA0930, ZNF154, ZNF714, GMPS, OSGEPL1, PHACTR4, RAD1, EIF2AK2, CRCP, ZBTB25, EFHC1, GTPBP10, POPDC1, MRPS10, TMEM179, ZNF529, SIRAL2, GTF2H5, ZNF264, MAPK13, APOL6, GNAL, EFR3B, NCR3LG1, MISO1, C1GALT1, CDAN1, SLC12A6, PRORP, SLC4A8, LONP2, FRRS1L, TAF8, CCDC144A, ODR4, CLCC1, TVP23C, MPV17L, LRRC55, GTF2H3, NSRP1, ARPIN, FAM20B, TPST2, AP1S3, NOL9, GM2A, PDZD7, NUP43, APOL1, WDR31, FBXL4, NBPF3, CMBL, CEP89, CHURC1, ZNF84, YIPF4, COQ7, SIK2, DNAJC24, RBM28, TRIM65, LZIC, SLC25A33, CASP9, CDKL1, ABL2, KRR1

Column: media-3.xlsx-Table_6-edGene_ENSID; media-3.xlsx-Table_6-edGene_name
Genes (28): ZBTB4, PGS1, DNAH17, RPS6KL1, GPATCH8, EEF1A2, TSPAN14, STX4, SH3GL2, MAP4K4, KAT8, DGKI, CSMD1, ZSWIM6, KCTD13, TXNDC15, RBM14-RBM4, CACNB2, WDR73, GSDMB, RBM26, NUP42, STX1B, ALDOA, GPM6A, PDLIM2, MAN2A1, INPP5D
